Gene lists read by software from the paper's tables and supplementary files (Rummagene). Names were converted to human gene symbols, whatever the organism studied; row order is not kept.

Genes (6): HS3ST6, KCNC1, MIPOL1, PHLDA2, PRMT1, TBC1D17
Column: 41598_2022_25105_MOESM5_ESM.xlsx-Table_S5-Unnamed_2
Caption: scaffolds against the Rana temporaria genome identified 7 genes in cluster 1 (Supplementary Table **S5**)  Supplementary Table S5

Genes (11): ACAP3, CLSTN1, DPYSL4, GRIK4, PLEKHG5, PRKCZ, PRMT1, RERE, SKI, TBC1D17, ZSWIM9
Column: 41598_2022_25105_MOESM7_ESM.xlsx-Table_S7-Unnamed_3
Caption: 10 of R. temporaria while the other two are on chromosome 8 (Supplementary Table **S7**)  Supplementary Table S7

Genes (39): ACAP3, ADGRL3, ALCAM, AMOT, AP3D1, ASB16, BMAL1, CHMP3, CLSTN1, CPSF4, DBNDD1, DDX24, DPYSL4, DUSP8, EPHA6, HDAC4, HNF1A, HS3ST6, ITFG2, ITGB8, KCNC1, LZTS1, MIPOL1, PCDH7, PHLDA2, PRKCZ, PRMT1, RAB21, RAPGEF5, RERE, RSRC2, SHF, SKAP2, SKI, SLC7A10, SRL, TBC1D17, UNC5C, ZSWIM9
Column: 41598_2022_25105_MOESM6_ESM.xlsx-Table_S6-Unnamed_3
Caption: in cluster 1 (Supplementary Table S5) and 51 genes in cluster 2 (Supplementary Table **S6**)  Supplementary Table S6

Paper: PMC9719524
